Paper: PMC12354559
Source: Rummagene, which extracts columns of genes from supplementary tables. Genes are given as human symbols even where the study used another organism, and not in the table's order.

Column: 10238_2025_1823_MOESM3_ESM.docx-0-Ab_specificity
Genes (8): ANPEP, CD19, CD34, CD38, CD7, IL3RA, MME, PTPRC

Column: 10238_2025_1823_MOESM3_ESM.docx-1-Ab_specificity
Genes (8): CD19, CD22, CD34, CD38, CD81, IL3RA, MME, PTPRC

Column: 10238_2025_1823_MOESM3_ESM.docx-2-Ab_specificity
Genes (5): CD109, CD19, CD34, MME, PTPRC

Column: 10238_2025_1823_MOESM3_ESM.docx-3-Ab_specificity
Genes (5): CD109, CD34, CD38, IL3RA, PTPRC

Column: 10238_2025_1823_MOESM3_ESM.docx-4-Ab_specificity
Genes (5): CD109, CD19, CD34, CD38, PTPRC
